Paper: PMC10879184
Gene lists read by software from the paper's tables and supplementary files (Rummagene). Names were converted to human gene symbols, whatever the organism studied; row order is not kept.

Column: 42003_2024_5817_MOESM4_ESM.xlsx-Identified_proteins_Gli3_co-IP-Unnamed_0
Genes (872): AARS1 AARS2 ABCD3 ABCF1 ABCF2 ABCF3 ABI1 ACACA ACLY ACSL3 ACTN4 ACTR5 ACTR8 ADGRL2 ADGRV1 ADNP AFG2A AFG3L2 AGAP3 AGO1 AGO2 AHDC1 AHNAK AIFM1 AKAP11 AKAP8 AKAP8L ALDH18A1 ANAPC1 ANAPC2 ANAPC4 ANAPC5 ANKRD17 ANPEP ANXA1 AP1B1 AP2A1 AP2A2 AP2B1 ARCN1 ARFGAP3 ARFGEF2 ARHGAP10 ARHGAP21 ARHGAP32 ARHGEF12 ARHGEF17 ARHGEF2 ARHGEF40 ARID1A ARID1B ARMC8 ARNT ASCC3 ASH2L ASPH ASXL2 ATAD3A ATP1A1 ATP2A2 ATXN1 ATXN2L ATXN7 ATXN7L1 BACH1 BAG3 BAIAP2 BAP1 BBS1 BBS2 BBS7 BBX BNC1 BNC2 BTBD10 BTBD9 CABIN1 CACNA2D1 CAD CALD1 CAND1 CAP1 CAPN2 CAPN6 CAPRIN1 CARMIL1 CASC3 CASK CAVIN1 CAVIN2 CBX4 CCDC47 CCDC88A CCDC9B CCSER1 CCT3 CCT4 CCT5 CCT6A CCT7 CCT8 CD109 CD248 CD44 CD55 CDC16 CDC23 CDC27 CDC42BPA CDC42BPB CDH2 CDK5RAP2 CDK5RAP3 CDKN2AIP CEP131 CEP170 CFAP251 CHD1L CHD4 CHPF2 CIC CKAP4 CLINT1 CLOCK CLPX CLTC CNOT1 CNOT12 CNOT3 CNTNAP4 COG1 COL11A1 COL16A1 COL1A1 COL1A2 COL3A1 COL4A1 COL4A2 COL4A6 COL5A1 COL5A2 COL6A1 COL6A3 COLEC12 COLGALT1 COPB1 COPG1 COPG2 CORO1B CP CPSF1 CPSF3 CPT1A CRNKL1 CRTC3 CRYZL2P-SEC16B CSDE1 CTNNA1 CTNNB1 CTNND1 CTPS1 CTPS2 CUL1 CUL3 CUL7 CYFIP1 DDB1 DDX1 DDX17 DDX18 DDX20 DDX21 DDX24 DDX31 DDX3X DDX41 DDX5 DDX50 DDX51 DDX56 DENND4C DES DHX15 DHX30 DHX36 DHX9 DIAPH1 DKC1 DLAT DLG1 DNAJC10 DNAJC13 DNAJC16 DNM1 DNM1L DNMT1 DOCK7 DOCK8 DSP DTNB DTX2 DYSF EBF1 ECPAS EDC4 EEF2 EFCAB7 EFEMP1 EFEMP2 EFR3A EFTUD2 EHD1 EHD2 EHD4 EHMT1 EHMT2 EIF3B EIF3C EIF3D EIF3L EIF4B EIF4EBP3 EIF4G1 ELL EME1 EMILIN1 EML1 EMSY ENPP3 EPB41L2 EPB41L3 EPRS1 EPS15L1 ERAP1 ERBB2 ERBIN ERCC2 ERCC4 ESYT2 EWSR1 EXD2 EXOC1 EXOC2 EXOC3 EXOC4 EXOC5 EXOC7 EXOSC9 EXT2 FAM120A FAM120C FAM171A2 FARP1 FARP2 FARSA FASN FASTKD5 FBLN2 FBLN5 FBXO11 FBXW8 FERMT2 FKBP10 FLNA FLNB FLNC FMR1 FN1 FOXP4 FRMD4A FRMD6 FRS2 FUBP1 FUS FXR1 FXR2 G3BP1 G3BP2 GAA GALNT2 GANAB GARS1 GAS1 GATAD2A GATAD2B GBF1 GCN1 GEMIN4 GFPT1 GFRA2 GLB1L3 GLG1 GLI2 GLI3 GLTP GLYR1 GNL1 GNL3 GNL3L GPAM GPC1 GPHN GRB10 GRIA3 GRN GSN GTF2I GTF3C1 GTF3C2 GTF3C3 GTF3C4 GTF3C5 GTPBP4 GUCY2D HADHA HAO1 HCFC1 HCFC2 HDAC1 HDAC2 HDLBP HEATR1 HELZ2 HIRA HNRNPK HNRNPL HNRNPLL HNRNPM HNRNPR HNRNPU HNRNPUL1 HNRNPUL2 HP1BP3 HSD3B1 HSDL2 HSP90AA1 HSP90AB1 HSP90B1 HSPA12B HSPA1B HSPA2 HSPA4 HSPA5 HSPA8 HSPA9 HSPD1 HSPG2 ICE2 IFI16 IFT122 IFT140 IFT70A IFT81 IGF2BP1 IGF2BP2 IGF2BP3 IGF2R ILF3 IMMT INA INTS1 INTS10 INTS11 INTS13 INTS4 INTS6 INTS8 IPO13 IPO4 IQGAP1 IQSEC1 ITPR2 ITPR3 ITPRIP JAK1 JMJD1C JUP KANK2 KARS1 KAT14 KAT2A KAT2B KCNH1 KCTD20 KCTD3 KDM1A KDM1B KDM5A KDM6A KEAP1 KHDRBS1 KHSRP KIAA1217 KIAA1328 KIF1B KIF1C KIF22 KIF26B KIF2A KIF3A KIF5B KIF7 KIFAP3 KIFC1 KIRREL1 KLHL7 KPNB1 LARP4 LARS1 LAS1L LATS1 LIG3 LIME1 LIMK2 LMNA LMNB1 LMNB2 LONP1 LOXL1 LOXL3 LRIG1 LRP5 LRPPRC LRRC40 LRWD1 LSG1 LUZP1 LYZ MACO1 MAGED1 MAMDC2 MAP1S MAP2 MAP3K3 MAP3K7 MAP4 MAP4K5 MARCKS MARK1 MARK2 MAST4 MATN2 MCCC1 MCM2 MCM3 MCM3AP MCM5 MCM6 MCM7 MED12 MED13 MED14 MED15 MED17 MED23 MED24 MED26 MEN1 METTL13 METTL16 MFN1 MIB1 MIB2 MICAL2 MIDEAS MINK1 MOGS MOV10 MPRIP MRE11 MSH2 MSN MTA1 MTA2 MTCL1 MTDH MTIF2 MTPAP MTREX MUS81 MVP MYBBP1A MYEF2 MYH10 MYH11 MYH9 MYO10 MYO1B MYO1C MYO1D MYO1E MYO5A MYO7A MYO9A MYO9B MYOF NAA15 NAA25 NAALADL2 NACC1 NAGLU NARS1 NAV1 NAV3 NBN NCBP1 NCKAP1 NCLN NCOA3 NCOA6 NCOR2 NDC1 NDUFS1 NEDD1 NEDD4 NEK1 NELFA NEO1 NF1 NFAT5 NFIB NFIL3 NFX1 NISCH NMT1 NOL9 NOP2 NOP56 NOP58 NOTCH2 NPEPPS NR2C2 NRDC NRG1 NSF NSUN2 NUB1 NUCLEOLIN NUFIP2 NUMB NUP107 NUP160 NUP188 NUP205 NUP214 NUP85 NUP88 NUP93 NXF1 OBI1 OGDH OGT OPA1 OTUD4 P3H3 P3H4 P4HA1 P4HA2 P4HB PABPC1 PABPC4 PACSIN2 PALM PALM2AKAP2 PAN2 PARD3 PARP1 PARP3 PAXIP1 PBRM1 PC PCDHGC3 PCM1 PCNT PCNX3 PDIA4 PDLIM5 PDS5A PDS5B PELP1 PES1 PFKL PFKM PFKP PHC3 PHF12 PHGDH PHKA1 PHKB PHLDB1 PI4KA PIGT PIK3R4 PIP5K1A PKP4 PLAA PLEC PLEKHO2 PLK1 PLOD1 PLOD3 PLXNB2 PNPLA6 POGZ POLE POLR2A POLR2B PPFIBP1 PPIL2 PPP1R12A PPP1R12C PPP2R1A PRC1 PRKCA PRKD2 PRMT3 PRPF6 PRPF8 PRR12 PRRC2A PRRC2B PRRC2C PSMD1 PSMD2 PSPC1 PTGS1 PUF60 PUM1 PUM3 PUS7 PWP2 PWWP3B QARS1 RAB11FIP5 RAD21 RAD50 RAF1 RAI14 RANBP10 RANGAP1 RARS1 RARS2 RASA3 RB1 RBBP5 RBFOX2 RBM10 RBM14 RBM15 RBM33 RBM39 RBPJ RECK RELA RFC1 RFX1 RHOT1 RICTOR RIOX1 RIPK1 RNGTT RPA1 RPAP2 RPL4 RPN1 RPRD2 RPS6KA4 RPTOR RRBP1 RRP1B RTCB RUNX2 SAMHD1 SART1 SBF1 SCFD2 SCRIB SCYL1 SDK1 SEC16A SEC23A SEC23B SEC23IP SEC24A SEC31A SEMA7A SENP3 SETD5 SF1 SF3A3 SF3B1 SF3B3 SFPQ SH3D19 SH3PXD2A SHKBP1 SIN3A SIN3B SIPA1L1 SIPA1L2 SKI SKIC2 SLC22A23 SLC25A12 SLC25A13 SLC25A5 SLC27A1 SLIT3 SLX4 SMARCA2 SMARCA4 SMARCA5 SMARCAD1 SMARCC1 SMARCC2 SMARCD1 SMARCD2 SMC1A SMC2 SMC3 SMCHD1 SMG1 SMPD4 SND1 SNRNP200 SNX18 SNX33 SNX9 SP1 SP2 SPATS2 SPG7 SPTAN1 SPTBN1 SREBF2 SRP72 SRPRA SSC5D STAG1 STAG2 STAT1 STT3B STXBP3 SUFU SUN1 SUN2 SUPT20H SUPT7L SYNCRIP SYNE1 SYNE3 TADA2B TAF5L TAF6L TANC1 TANC2 TAOK1 TARS1 TBC1D15 TBC1D32 TBC1D9B TBL1X TBL1XR1 TCAF2 TCERG1 TCF12 TCF7L2 TCP1 TDRD3 TEX10 TGM1 TGM2 THBS1 THOC2 TJP1 TLK2 TLN1 TLN2 TMEM131 TMEM209 TMEM214 TMPO TNC TNPO1 TNRC6A TNRC6B TNS2 TOMM70 TOP3A TOP3B TRAP1 TRERF1 TRIM25 TRIM28 TRIM33 TRIOBP TRPM7 TRPS1 TRRAP TSLIG3A TTC21B TTC28 TTF2 TTN TUBGCP2 TUBGCP3 TUT7 TYK2 UACA UBA52 UBAP2L UBN1 UBN2 UBR4 UBTF UFL1 UGDH UGGT2 UPF1 USF3 USP22 USP7 USP9X UTP20 UTP4 VARS1 VCP VIM VPS18 VWA8 WAPL WASF2 WDR19 WDR33 WDR35 WDR37 WDR7 WIZ WWP2 XIAP XPNPEP2 XPO1 XPO7 XRCC5 XRCC6 XRN2 YEATS2 YES1 YLPM1 YME1L1 YTHDF2 YY1 ZBTB1 ZBTB20 ZBTB43 ZBTB9 ZC3H11A ZDHHC17 ZDHHC5 ZFC3H1 ZFR ZKSCAN1 ZMYM4 ZNF148 ZNF281 ZNF318 ZNF609 ZNF655 ZNF800 ZNFX1 ZSWIM8 ZYG11B

Column: 42003_2024_5817_MOESM5_ESM.xlsx-Gli2_mass_spec_with_crapome-Human_gene_symbol
Genes (642): ABRAXAS2 ACACA ACADSB ACLY ACO2 ACTA1 ACTB ACTG1 ACTL6A ACTN1 ACTN4 ACTR1A ACTR2 ACTR3 AHCYL1 AIFM1 ALDH2 ALDOA ALDOC ALYREF AMY2A ANGPTL2 ANP32B ANXA1 ANXA2 AP2A1 AP2B1 AP2M1 AP2S1 ARF3 ARF4 ARGLU1 ARMC8 ARPC1B ARPC2 ARPC3 ARPC4 ATAD3A ATP1A1 ATP1A2 ATP1A3 ATP1B1 ATP2A2 ATP5F1A ATP5F1B ATP5F1C ATP5F1D ATP5ME ATP5MF ATP5PB ATP5PD ATP5PO AURKA BAG2 BANF1 BBS7 BLMH BRCC3 BSG BUB3 C1QBP CAD CALM1 CAMK2A CAPNS1 CAPRIN1 CAPZA2 CAPZB CAT CAV1 CAVIN1 CAVIN2 CBR4 CBX1 CBX3 CCDC177 CCDC61 CCDC77 CCT2 CCT3 CCT4 CCT5 CCT6A CCT7 CCT8 CD44 CDC23 CDC42 CDK5RAP2 CENPE CEP112 CEP131 CEP135 CEP152 CEP162 CEP20 CEP350 CEP43 CETN2 CETN3 CFL1 CHCHD1 CHCHD3 CHCHD6 CISD3 CKAP4 CKB CLTA CLTB CLTC CNN3 CNP CNTLN COA7 COL1A2 COMMD2 COPS4 COPS5 COPS6 COPS8 COX5A COX6C COXFA4 CPT1A CROCC CRYAB CSNK2A1 CSNK2B CSRP2 CUL7 DARS1 DBN1 DCTN3 DDB1 DDX1 DDX39A DDX3X DDX41 DDX5 DHX9 DLAT DLST DNAJA1 DNAJA2 DNAJA3 DNAJB11 DNAJB6 DNM1 DOCK7 DPM1 DPYSL2 DSG1 DSP DSTN DYNC1H1 DYNLL1 DYNLL2 EDC4 EEF1A1 EEF1B2 EEF1D EEF1E1 EEF1G EEF2 EFEMP1 EFEMP2 EFTUD2 EIF1AY EIF2S1 EIF2S2 EIF2S3 EIF3B EIF3E EIF3F EIF3H EIF3I EIF3J EIF3K EIF3L EIF3M EIF4A2 EIF4A3 EIF4E EIF6 ELAVL1 ELOB ELOC EMD EMILIN1 ENO1 ERH ERLIN2 EWSR1 FAM168A FAM81A FAR1 FBL FBLN2 FHL2 FHL3 FLNA FLNB FLNC FN1 FRG1 FSIP2 FTL FUS FXR1 GALC GALK1 GAPDH GBE1 GCDH GID8 GIGYF2 GLI2 GLI3 GLUL GNAO1 GNB1 GNG12 GOT2 GPM6A GPS1 GRB2 GRIN1 GRN GSDMA GSK3B GSN H1-0 H1-2 H1-4 H1-5 H2AC4 H2AZ1 H2BC4 H3-5 H4C1 HADHA HBA1 HBB HDAC1 HK1 HMGA1 HMGB1 HMGN2 HNRNPA1 HNRNPA2B1 HNRNPA3 HNRNPC HNRNPF HNRNPH1 HNRNPK HNRNPL HNRNPM HNRNPU HNRNPUL1 HNRNPUL2 HSD17B12 HSD17B4 HSP90AA1 HSP90AB1 HSP90B1 HSPA1B HSPA4 HSPA5 HSPA8 HSPA9 HSPD1 HSPG2 HSPH1 HTRA2 HTT IFIT1 IFT22 IFT25 IFT38 IFT56 IFT70A IFT74 IFT81 IGF2BP1 IGF2BP2 IGF2BP3 IMMT IQGAP1 ITGA3 ITGB1 JUP KANK2 KIAA0753 KIAA1328 KIF2A KIF7 KPNB1 KRT76 KRT82 LDHA LGALS1 LGALS3BP LIMA1 LMNA LMNB1 LMNB2 LONP1 LOX LOXL1 LRRC59 LRRCC1 LSM12 LSM14A LTBP3 LYZ MAGED1 MAGOH MAP1B MAPK1 MAPK3 MATR3 MBP MDH1 MDH2 MFAP1 MIB1 MIDN MLH1 MOV10 MSN MT-CO2 MTAP MTREX MTX2 MVP MYCBP MYH10 MYH11 MYH9 MYL12A MYL6 MYO1B MYO1C MYO5A MYO7A MZT1 MZT2A NACA NCBP2 NEDD1 NEDD4 NEK6 NISCH NONO NPM1 NRDC NSF NUCLEOLIN NUP107 NUP37 NUP50 NUP93 NUP98 OBSL1 OFD1 P4HB PABPC1 PAICS PARK7 PCBP1 PCM1 PCMT1 PCMTD1 PCNA PCNT PDCD6 PEX11B PFDN1 PFDN2 PFN2 PGAM5 PHB1 PHB2 PHF5A PKM PKP1 PLEC PLOD3 PLP1 POLDIP3 POLR2C POLR2E PPIB PPIL1 PPP1CA PPP1CB PPP1R12A PPP2CB PPP2R1A PPP2R2A PPP2R3C PPP3CA PRDX1 PRDX2 PRKACB PRKAR2B PRMT1 PRPF19 PSMA1 PSMA5 PSMA6 PSMA7 PSMB4 PSMB6 PSMC1 PSMC3 PSMD1 PSMD11 PSMD12 PSMD14 PSMD2 PSMD6 PSMD8 PTBP1 PTGFRN PUF60 PYGB RAB11B RAB14 RAB18 RAB3D RAB5C RAE1 RAI14 RALY RAN RANGAP1 RBBP4 RBFOX2 RBM14 RBM22 RBM3 RBM39 RBM8A RBMXL1 RBX1 RCN2 RNH1 RPL10 RPL10A RPL11 RPL12 RPL13A RPL14 RPL22 RPL22L1 RPL23 RPL23A RPL24 RPL27 RPL30 RPL34 RPL35A RPL37A RPL38 RPL9 RPLP0 RPLP2 RPN1 RPS10 RPS11 RPS12 RPS13 RPS14 RPS15A RPS16 RPS17 RPS18 RPS19 RPS2 RPS20 RPS25 RPS27 RPS28 RPS29 RPS3 RPS4X RPS5 RPS6 RPS7 RPS8 RPSA RTCB RTN4 RTRAF RUVBL1 RUVBL2 S100A10 S100A11 S100A4 S100A6 SAMM50 SAP18 SDCCAG8 SDHA SDHB SEC11A SEC13 SEC22B SEC23A SEC61A1 SEPTIN11 SEPTIN2 SEPTIN5 SEPTIN7 SEPTIN9 SERBP1 SERPINE1 SET SF3A1 SF3A2 SF3A3 SF3B1 SF3B3 SF3B4 SF3B5 SF3B6 SFPQ SKP1 SLC1A2 SLC25A1 SLC25A12 SLC25A22 SLC25A24 SLC25A3 SLC25A4 SLC25A5 SMC3 SMU1 SNRNP40 SNRPA SNRPA1 SNRPB SNRPD2 SNRPD3 SNRPE SNRPF SNRPG SNU13 SNW1 SPG7 SPOP SPTAN1 SPTBN1 SQOR SRPRB SRSF1 SRSF3 SSBP1 SSR1 SSX2IP ST13 STN1 STOML2 STRAP STUB1 STX1B STXBP1 SUB1 SUFU SUN2 SYP TARDBP TBC1D31 TCP1 TECR TEN1 TEX15 TFAM TGM1 TGM2 THBS1 THOC7 TIMM50 TINAGL1 TIPARP TMEM102 TMEM43 TMOD3 TMPO TPGS1 TPI1 TPM1 TPM3 TRAPPC3 TRIM21 TRIM28 TUBA1B TUBA4A TUBB TUBB2A TUBB4B TUBB6 TUBG1 TUBGCP2 TUBGCP3 TUBGCP4 TUBGCP6 TXN UBA52 UBAP2L UBTF UGDH UQCC1 UQCC2 USO1 USP9X UTP6 VAPA VAT1 VCAN VCP VDAC1 VDAC2 VDAC3 VIM WDR18 WDR26 WDR6 WDR75 WDR90 WRAP73 WTAP XPO7 XRCC6 YBX1 YWHAB YWHAE YWHAG YWHAH YWHAQ YWHAZ
